Paper: PMC6438035
Source: Rummagene, which extracts columns of genes from supplementary tables. Genes are given as human symbols even where the study used another organism, and not in the table's order.

Column: 12903_2019_Article_738.nxml--Gene_Symbol
Caption: Upstream regulators of dominant biomarker candidates are shown in Table **8**  Upstream regulators of dominant biomarker candidates in chronic periodontitisCSF3CXCL12IL1BMS4A1PECAM1TAGLN
Genes (40): AADAC, AADACL2, ABCA12, AHNAK2, ARG1, ATP6V1C2, BPIFC, CALML5, CLDN20, CWH43, CYP2C18, CYP3A5, DSC1, DSC2, ELOVL4, EPB41L4B, EXPH5, FLG, FLG2, FOXN1, FOXP2, GJA3, KRT10, LGALSL, LY6G6C, MUC15, NEFL, NEFM, NOS1, NPR3, NSG1, POF1B, PTGER3, RORA, RPTN, SH3GL3, SLC16A9, SPAG17, WASL, YOD1

Column: 12903_2019_Article_738.nxml--Gene_symbol
Caption: Upstream regulators of dominant biomarker candidates are shown in Table **8**  Upstream regulators of dominant biomarker candidates in chronic periodontitisCSF3CXCL12IL1BMS4A1PECAM1TAGLN
Genes (35): ALOX5, APOC1, ARHGDIB, BDNF, CCL19, CCR7, CSF3, CXCL12, CXCR4, CYGB, EIF4E, EREG, ESR1, IGH, IL1B, KDR, LCK, LCP1, LGALS1, LYVE1, MMP9, MS4A1, PAPPA, PDGFRB, PECAM1, PRKCB, PTPRC, SERPINA1, SFRP2, STRA6, TAGLN, TIMP4, TNFSF13B, TPM1, VIM

Column: 12903_2019_Article_738.nxml--Dominant_Biomarker_Candidate
Caption: Upstream regulators of dominant biomarker candidates are shown in Table **8**  Upstream regulators of dominant biomarker candidates in chronic periodontitisCSF3CXCL12IL1BMS4A1PECAM1TAGLN
Genes (6): CSF3, CXCL12, IL1B, MS4A1, PECAM1, TAGLN
